Paper: PMC10643866
Source: Rummagene, which extracts columns of genes from supplementary tables. Genes are given as human symbols even where the study used another organism, and not in the table's order.

Column: Table_4.xlsx-Sheet1-Supplementary_Table_4_Antibodies_for_Flow_Cytometry_and_CyTOF
Caption: Click here for additional data file
Genes (33): CD101 CD14 CD19 CD33 CD34 CD38 CD40 CD44 CD48 CD7 CD80 CD86 CEACAM8 CR1 CXCR4 ENPP3 FCGR1A FUT4 GYPA IL3RA IL7R ITGA2B KIT KLRB1 MME MPO NCAM1 NRP1 PTPRC SELL SIGLEC1 TFRC THY1

Column: Table_3.xlsx-top_variable_genes-Supplementary_Table_3_Top_10_variable_genes_by_bulk_RNA-seq_between_CD79b_neutrophils_B_cells_and_neutrophils_CD79b-_in_healthy_donor_bone_marrow
Caption: Click here for additional data file
Genes (1385): AARD AARS1 ABCA13 ABCB4 ABCB8 ABCB9 ABCE1 ABCG4 ABHD1 ABHD15 ABI2 ACCS ACE ACOT11 ACP3 ACP5 ACSM1 ACVR2A ACY3 ADA ADA2 ADAD2 ADAM28 ADAP2 ADARB1 ADCY5 ADGRE3 ADGRG3 ADGRG5 ADIG AEBP1 AFAP1 AFF3 AFMID AGAP3 AGBL2 AGPAT5 AHDC1 AHNAK AIRE AJAP1 AK1 AK8 AKAP12 AKAP19 AKR1B1 ALDH3A1 ALDH3B1 ALG1 ALG8 ALKBH2 ALKBH3 ALOX5AP ALPL AMIGO3 AMN ANK1 ANKRD16 ANKRD22 ANKRD53 ANKRD55 ANKS1B ANO2 ANO9 ANPEP ANTXRL ANXA1 ANXA3 ANXA9 AOAH AOC1 AOC3 AP1M2 APBB1 APBB2 APOBEC3A APOBEC3D APOBR APOL3 AQP3 AQP9 ARAP3 ARG1 ARHGEF10L ARHGEF11 ARL4C ARL4D ARMC9 ARPP21 ARSI ASPRV1 ATAD3B ATIC ATN1 ATP1A4 ATP2C2 ATP6V0E2 ATP8B4 B3GNT5 B3GNT7 B3GNT8 B4GALNT3 B4GAT1 B9D1 BAALC BACE2 BACH2 BAG3 BANK1 BATF2 BATF3 BCAR1 BCAS4 BCAT2 BCL2 BCL7A BCOR BEND4 BEND5 BEST3 BEX2 BICD1 BIN1 BLK BLMH BLNK BMP2 BMP3 BMX BPI BPNT2 BSPRY BST1 BTG3 BTLA BTNL3 C12orf42 C12orf75 C15orf62 C17orf100 C19orf38 C19orf84 C1QTNF4 C1QTNF6 C1orf159 C1orf226 C1orf94 C22orf31 C2CD4B C3 C3orf18 C3orf52 C5AR1 C5AR2 CA4 CA9 CABP4 CABP5 CACNA1D CACNA1G CACNG1 CAMK2D CAMP CAPN12 CARD11 CARD6 CARNS1 CASKIN2 CASP2 CASTOR1 CATIP CCDC102A CCDC106 CCDC116 CCDC187 CCDC191 CCDC27 CCDC50 CCIN CCND1 CCNE1 CCNJL CCR1 CCR10 CCR3 CCR6 CCR7 CD101 CD14 CD177 CD180 CD19 CD1C CD200 CD22 CD248 CD27 CD2AP CD300C CD300H CD300LB CD300LD CD300LF CD320 CD34 CD38 CD40 CD5 CD52 CD6 CD69 CD70 CD72 CD74 CD79A CD79B CD81 CD84 CD86 CD93 CDA CDC25B CDC42BPB CDC42BPG CDC42EP1 CDC42EP2 CDCA5 CDCA7 CDH16 CDHR3 CDK4 CDKN2A CEACAM1 CEACAM3 CEACAM4 CEACAM6 CEACAM8 CEBPA CEBPE CELSR1 CEMIP CEND1 CENPB CENPH CENPO CEP295NL CERCAM CFAP73 CFP CHAD CHD5 CHI3L1 CHI3L2 CHIT1 CHPF CHST1 CHST10 CHST13 CIAO3 CIITA CIMIP7 CITED4 CKB CLC CLDN9 CLEC12A CLEC14A CLEC3B CLEC4D CLEC4E CLEC5A CLEC9A CLIP2 CLMB CLTCL1 CLU CLUH CMSS1 CMTM2 CNKSR1 CNN3 CNOT12 CNR2 CNTNAP3C COBLL1 COL16A1 COL17A1 COL19A1 COL20A1 COL2A1 COL5A1 COL7A1 CPNE5 CPNE6 CPNE7 CPOX CPT1C CPXM1 CRACDL CRAMP1 CREB3L4 CRELD1 CRIP1 CRIP2 CRISP3 CRMP1 CROCC2 CRYGN CRYM CSF3R CSMD2 CSNK1E CST6 CST7 CSTA CSTPP1 CTPS1 CTSF CTSW CTXN1 CUEDC1 CXCL1 CXCL6 CXCL8 CXCR1 CXCR2 CXCR3 CXCR5 CXXC5 CYB561 CYB5A CYGB CYP1A2 CYP2B6 CYP2U1 CYP4F12 CYP4F3 DAPK2 DBNDD1 DCAF4 DDX3Y DEFA1 DEFA1B DEFA3 DEFA4 DEFA5 DENND5B DEPP1 DGCR8 DHCR24 DHODH DIPK1B DIRAS1 DISP2 DLL4 DNAJC30 DNASE2 DNHD1 DNMT3B DNPH1 DNTT DOK7 DPCD DPEP1 DPEP2NB DPH1 DPH2 DRC1 DSC2 DTX1 DUSP15 DUSP26 DUSP4 DYNLT5 DYSF DZIP1L E2F1 EBF1 EEIG1 EFCAB8 EFNB3 EFR3B EGFL7 EHD3 EIF1AY ELFN1 ELK3 ELL3 ELN ENDOD1 ENG ENGASE ENTPD2 ENTPD8 EPB41L1 EPHA8 EPHB1 EPS8 EPX ERCC2 ERF ESAM ESRP2 ETV1 F5 FA2H FAABTP FADS1 FAM110B FAM120C FAM169A FAM171A2 FAM234B FAM3C FAM89A FAR2 FARP2 FARS2 FBXO10 FBXO27 FBXO32 FCAR FCER1G FCER2 FCGBP FCGR2A FCGR3A FCGR3B FCMR FCN1 FCRL2 FCRL3 FCRL5 FCRLA FDX2 FER1L5 FFAR1 FFAR2 FGD2 FGF13 FGFRL1 FHL1 FHL3 FIZ1 FKBP11 FN3KRP FNDC10 FOLR3 FOXO4 FOXP4 FPGS FPR1 FPR2 FREM1 FRMPD3 FRS3 FSTL4 FUNDC1 FUOM FUT8 FXYD6 FXYD7 FYB1 FYN FZD3 FZD9 G0S2 GAL3ST1 GALNT9 GALR2 GAMT GAPDHS GAR1 GAS2L1 GAS6 GBGT1 GCKR GEN1 GGA2 GGT7 GGTA1 GH1 GIMAP6 GINS3 GIPC1 GIPR GJB6 GJD3 GLT1D1 GLTPD2 GNA12 GNB5 GNG3 GNLY GPATCH4 GPBAR1 GPC1 GPR141 GPR146 GPR162 GPR17 GPR176 GPR183 GPR25 GPR27 GPR35 GPR4 GPR84 GPRC5D GPSM1 GPT2 GPX3 GRAP GRK3 GSDMA GSDME GSPT2 GSTM4 GTF2IRD1 GTPBP3 GUCA1B GUCY1A1 H4C16 HACD3 HAGHL HAPLN3 HAS1 HAS3 HASPIN HCAR2 HCAR3 HDAC11 HECW2 HES1 HEY1 HGFAC HHIP HIC2 HID1 HK3 HLA-DQA1 HLA-DQB1 HLA-DRB1 HLA-DRB5 HNRNPLL HOXA5 HOXB2 HP HPD HPDL HPR HRH1 HRH3 HRK HS3ST1 HS6ST1 HSPA6 HSPBP1 HTR3A HTRA3 HUS1B HYAL1 ICA1 ICAM4 ICOSLG IFITM10 IFNLR1 IFRD2 IFT22 IFT74 IGF2 IGFN1 IGLL1 IGLL5 IGSF6 IGSF8 IKZF3 IL12A IL12RB1 IL17C IL17RC IL18RAP IL1R1 IL1R2 IL1RN IL21R IL23A IL27 IL27RA IL32 IL6R IMMP2L INAVA INF2 INHBA INHBB INKA1 INKA2 INPP5E INSRR INVS IPCEF1 IQCN IRAG1 IRF4 IRF8 ISOC2 ITGB7 ITPKA ITPRIPL1 JAG2 JAM3 JCAD JCHAIN JPH3 JSRP1 JUP KANK2 KAT2A KAZALD1 KCNA3 KCNE1 KCNE3 KCNG1 KCNIP2 KCNJ14 KCNJ15 KCNK5 KCNN3 KCNN4 KCTD17 KCTD21 KDELR3 KDM5D KHDC1 KHDRBS2 KIAA0513 KIAA1755 KIF5A KLC2 KLF12 KLF9 KLHDC4 KLHDC7B KLHDC9 KLHL14 KLHL25 KLHL26 KLHL42 KLK1 KMO KPNA7 KREMEN2 KRT17 KY L1CAM LAMA5 LAMB3 LAMP5 LARGE2 LAT LCK LCN10 LCN2 LCN6 LCN8 LDOC1 LEF1 LGALS12 LGI4 LHFPL2 LILRA6 LIME1 LIMS2 LIN7A LIN9 LKAAEAR1 LMAN2L LMNA LMX1B LOC102723407 LOC102723996 LOC102724971 LOC105373091 LOC400499 LOC728743 LONP1 LOXHD1 LPAR5 LPIN1 LPIN3 LRCH1 LRG1 LRIT1 LRMDA LRP1 LRP3 LRRC20 LRRC25 LRRC27 LRRC3 LRRC38 LRRC4 LRRC45 LRRC75A LTBP3 LTBP4 LTBR LTF LTK LY86 LY9 LYPD3 LYPD8 LYRM4 LYZ LZTS2 M1AP MACROD1 MADCAM1 MAGED1 MAGEF1 MAGEH1 MAMDC4 MAMSTR MANBAL MAP2K5 MAPK8IP1 MBLAC1 MBNL2 MCCC2 MCEMP1 MCF2L2 MCUB MDGA1 ME3 MECR MEFV MEGF9 MELTF MERTK MEST METRN METTL1 MFAP4 MFGE8 MGAM MGAT5B MICAL2 MICU3 MIMS1 MIP MISP3 MLLT11 MMD MMP17 MMP8 MMP9 MMRN2 MNDA MNX1 MOB3B MON1A MOV10 MOV10L1 MOXD1 MPI MPND MPZL2 MRFAP1L1 MRPL12 MS4A1 MS4A3 MSC MSI2 MST1R MSX1 MTA3 MTCL2 MTCP1 MTSS1 MUC19 MUC5AC MUC5B MYBPC3 MYC MYL4 MYO10 MZB1 N4BP3 NAA40 NAALADL1 NACC2 NASP NAV1 NBDY NCAPD3 NCOR2 NECAB2 NECAB3 NEDD4L NEIL2 NEK8 NEURL4 NFAM1 NFATC4 NFE2 NGFR NHERF2 NHSL2 NIBAN3 NIPAL4 NIPSNAP3B NKAIN4 NKG7 NKX3-1 NLE1 NLRC4 NLRP12 NLRP6 NME8 NMT2 NOB1 NOXA1 NPAP1 NPY NR3C2 NR4A1 NRGN NRL NRP2 NSMF NT5C3B NT5DC2 NTSR1 NUMBL NUTM1 NXF3 NXPH3 NXPH4 OAF OAS1 OBP2A OLFM4 OLR1 OPLAH OPTN OR6K3 ORM1 OSBPL10 OSCAR OSGIN1 OTUD3 OVGP1 P2RX3 P2RX5 P2RY13 P2RY2 P3H3 P4HA2 PACS2 PACSIN3 PADI2 PADI4 PAFAH1B3 PALM2AKAP2 PALM3 PANX1 PAOX PAPSS2 PAQR8 PARM1 PARP15 PASK PAWR PAX5 PC PCBP4 PCDH9 PCK2 PCOLCE2 PCP2 PDE1B PDE4A PDE8B PDLIM1 PDZD4 PEA15 PEAR1 PEPD PES1 PFKP PGAP3 PGLYRP1 PHF24 PHGDH PHLPP2 PHOSPHO1 PHYH PHYHIP PI3 PILRA PIMREG PINX1 PITPNM2 PJA1 PJVK PKD1 PKIG PLA2G2D PLAU PLAUR PLBD1 PLBD2 PLCG1 PLD2 PLD4 PLEKHA1 PLEKHA6 PLEKHF1 PLEKHG1 PLEKHG2 PLEKHG3 PLIN5 PLPP2 PLPP7 PLPPR2 PLPPR3 PLXNA1 PLXNA4 PLXNB2 PLXNB3 PMEPA1 PNOC PNPLA1 PNPLA7 POFUT4 POMT2 POU2AF1 POU2F2 PPM1J PPM1K PPP1R14A PPP1R14B PRAM1 PRCD PRDM16 PRDM5 PRDX1 PRG2 PRG3 PRICKLE3 PRMT6 PROC PROK2 PROKR2 PRRT4 PRSS21 PRUNE2 PRXL2A PSTPIP2 PTAFR PTGES PTGS2 PTPRCAP PTX3 PTX4 PUS1 PVRIG PXDC1 PXDN PYCR1 PYGL QRSL1 RAB11FIP5 RAB17 RAB20 RAB30 RAB32 RAB40B RAB44 RAD51 RALGDS RAMP1 RASD1 RASD2 RASGEF1A RASGEF1B RASGRP3 RASGRP4 RASL10A RBBP8NL RBM19 RBP7 RDH11 REEP6 RET RETN RFFL RFLNB RFTN1 RFX5 RGL3 RGMB RGS1 RGS16 RGS18 RGS7 RHEX RHOBTB2 RHOC RIC3 RIMS3 RIN1 RIOX2 RIPK4 RNASE2 RND1 RNF113B RNF125 RNFT2 ROBO3 ROM1 ROPN1L RPAP1 RPH3A RPL39L RPP25 RPS4Y1 RPS6KL1 RRAD RRAS2 RRP15 RRP9 RSPH9 RTKN RTN4R RUFY3 RXRA S100A10 S100A11 S100A12 S100A5 S100A8 S100A9 S100P S1PR1 S1PR2 SALL4 SAMD10 SAMD11 SAPCD2 SARDH SARS2 SCAMP5 SCARB1 SCIMP SCN10A SCN9A SDC1 SDC3 SDHAF1 SDK2 SDSL SEC14L3 SEC14L5 SEC31B SELENOM SEMA3F SEMA6B SEMA6C SEPTIN5 SERPINA1 SERPINF1 SETD6 SETD7 SFN SFRP1 SGO1 SH2B2 SH2D5 SH3PXD2A SH3RF3 SH3TC1 SHISA4 SHMT1 SHMT2 SHROOM2 SHROOM4 SIDT1 SIGLEC1 SIGLEC5 SIGLEC7 SIGLEC9 SIRPB1 SIRPD SIT1 SKAP1 SLAMF1 SLAMF7 SLC11A1 SLC16A1 SLC16A11 SLC16A13 SLC17A9 SLC18A1 SLC18B1 SLC1A5 SLC22A14 SLC22A17 SLC22A31 SLC22A4 SLC23A1 SLC24A4 SLC25A10 SLC25A23 SLC25A4 SLC25A42 SLC26A1 SLC27A4 SLC29A1 SLC29A2 SLC2A6 SLC30A4 SLC33A2 SLC34A1 SLC35F2 SLC35G6 SLC38A5 SLC39A1 SLC40A1 SLC41A3 SLC46A3 SLC51A SLC6A19 SLC7A8 SLC9A7 SLC9A9 SLC9B2 SLCO2A1 SLCO4C1 SLPI SMAD1 SMAD3 SMAD7 SMCO4 SMIM1 SMPDL3A SMYD5 SNED1 SNX22 SOBP SOCS1 SOCS2 SORBS3 SOX12 SPATA12 SPATA20 SPATA33 SPIB SPINK8 SPOCK2 SPOUT1 SRC SRPRB SRR SRSF8 SRXN1 SSBP4 ST6GALNAC2 ST6GALNAC4 ST6GALNAC6 STAC3 STAP1 STARD8 STBD1 STEAP3 STEAP4 STMN1 STOX2 STRA6 STS STX1A SUCNR1 SULT1A2 SULT1B1 SUN1 SVIL SWAP70 SYN2 SYNE4 SYNGR3 SYT7 SYT8 TACC2 TACSTD2 TAS1R3 TBC1D12 TBC1D9 TCF3 TCF4 TCL1A TCL1B TCN1 TCN2 TCOF1 TEDC1 TEDC2 TEKT5 TENM1 TERT TESPA1 TEX14 TFF3 TFR2 TGIF2 TGM2 TGM3 TGM5 THBS2 THNSL2 THOP1 THUMPD2 TICAM2 TIPE2 TKTL1 TLE2 TLE6 TM7SF2 TMEM117 TMEM119 TMEM121 TMEM130 TMEM144 TMEM156 TMEM17 TMEM176B TMEM201 TMEM233 TMEM25 TMEM252 TMEM263 TMEM266 TMEM268 TMEM44 TMEM45A TMEM45B TMEM52 TMEM52B TMEM71 TMEM89 TMEM92 TMIGD2 TMPRSS6 TNFAIP6 TNFRSF10C TNFRSF12A TNFRSF13B TNFRSF13C TNFRSF17 TNFRSF18 TNFRSF21 TNFRSF8 TNFRSF9 TNFSF14 TNK1 TOGARAM2 TP53 TP53TG5 TPD52 TRABD2A TRAF5 TREM1 TREML2 TREML4 TREX2 TRH TRIB2 TRIM2 TRIM47 TRIO TRIP13 TRMT10A TRMT61A TROAP TRPM6 TRUB2 TSEN2 TSHZ3 TSNARE1 TSPAN15 TSPAN17 TSPAN2 TSPAN33 TSPEAR TSPO2 TSPYL5 TSSK4 TTC24 TUBB3 TUBB6 TULP4 TWIST2 TXNRD2 TYROBP UAP1L1 UBFD1 UBTD1 UGT3A1 UGT3A2 UMODL1 USH1C USP13 USP53 UST UTS2 UTY VAV2 VENTX VEPH1 VNN1 VPREB1 VPREB3 VPS33B VPS37D VSIG10L VSIG10L2 VSTM4 WASF1 WDFY3 WDR27 WDR54 WDR62 WDR86 WFDC1 WFDC3 WFS1 WHRN WLS WNT10A WNT16 WWOX XPNPEP2 XRRA1 YBX3 ZBTB10 ZBTB32 ZBTB40 ZBTB47 ZC3H12D ZC4H2 ZDHHC23 ZFHX2 ZFY ZFYVE1 ZG16B ZIK1 ZMYM3 ZNF101 ZNF121 ZNF135 ZNF235 ZNF248 ZNF287 ZNF358 ZNF385A ZNF423 ZNF48 ZNF529 ZNF548 ZNF549 ZNF606 ZNF618 ZNF658 ZNF677 ZNF70 ZNF703 ZNF777 ZNF783 ZNF785 ZNF827 ZNF837 ZSCAN18 ZXDA ZXDB
